Paper: PMC10348629
Gene lists read by software from the paper's tables and supplementary files (Rummagene). Names were converted to human gene symbols, whatever the organism studied; row order is not kept.

Column: jop-164-1841-s001.pdf-8-Gene
Genes (20): CHST3, GSDMC, TGFA, SLC25A21, SERPINA1, COLGALT2, FGFR3, BMAL1, FOXA3, GH1, GDF5, GFPT1, IGFBP3, AS3MT, SPON2, C8orf34, BARX1, POLR1F, CDC5L, SMAD3

Column: jop-164-1841-s001.pdf-9-Unnamed_2
Genes (12): ILRUN, FAM53A, ACVR2A, IGSF11, APOE, CELF4, MKRN1, BSN, GSDMC, SIGLECL1, KCNG2, CHST3
